Paper: PMC4581627
Gene lists read by software from the paper's tables and supplementary files (Rummagene). Names were converted to human gene symbols, whatever the organism studied; row order is not kept.

Column: pntd.0004086.s004.xlsx-Sheet1-S3_Table_List_of_oligonucleotides_used_in_Real_Time_RT-PCR
Caption: The relative transcriptional levels were determined through quantitative PCR (qPCR) (primers are listed in **S3 Table**)  List of oligonucleotides used in Real Time RT-PCR.(XLSX)  Click here for additional data file
Genes (12): ARF6, ATP1A2, EXOC2, EXOC5, GNA12, HPCAL1, INPP1, LCP1, MAPK3, PCSK2, PSMD4, RPS6KA5

Column: pntd.0004086.s006.xlsx-simult_paired-unpaired_females-Unnamed_5
Caption: = 10−28 is related to lipid metabolism, small molecule biochemistry and gene expression. (See **S5 Table**)  List of differentially expressed genes that comprise the most significantly enriched gene interaction networks in the following comparisons: genes simultaneously changed in paired and unpaired mature females treated with PZQ; genes in paired female worms treated with PZQ compared with the no-drug controls; genes in unpaired mature female worms treated with PZQ compared with the no-drug controls; genes in paired male worms treated with PZQ compared with the no-drug controls; genes simultaneously changed in paired males and females treated with PZQ.(XLSX)  Click here for additional data file
Genes (51): ABCB1, ACTG1, ALDOC, AMPD2, AP2A2, ARF6, ARHGAP1, ARRB1, ATP1A2, CALB2, CALU, CPN1, CTSC, CTSD, CUL1, EXOC2, EXOC5, FAAH, FHL2, FUT8, GNA12, GPR155, HSPA8, INPP1, KCNA1, LTA4H, MAPK3, MELTF, NT5C3A, OSBPL10, PACSIN1, PLD3, POLR1C, POLR3A, PRKX, PRMT3, QRFPR, RASL10B, RECQL, RPN1, RPS6KA5, SGK3, SLC5A3, STAM, TAF6, TGFBRAP1, TMX3, TUBGCP3, USO1, WLS, XAF1

Column: pntd.0004086.s006.xlsx-paired_females_only-Unnamed_5
Genes (89): ABCB1, ACTB, ACTG1, ALDH4A1, AP1G1, AP2A2, ARF6, ARG1, ARHGAP1, ARRB1, ATP1A2, CAPN7, CBS, CDC23, CNN3, CTSD, DDX47, DDX56, DNAJB2, DUSP10, DYNC2LI1, EXOC2, EXOC5, FAAH, FHL2, FUT8, GAPDH, GCLC, GNA12, GRN, GSK3A, HCCS, HID1, HPCAL1, HSPA8, IFRD1, INPP1, KCNA1, LCP1, LGMN, MAP2K6, MAPK3, MAPKAPK2, NCLN, NGFR, OAT, OSBPL10, OSBPL11, PACSIN1, PCSK2, PDCD6IP, PIP5K1A, PLD3, PLOD3, POLR1C, POLR3A, POSTN, PPP1R16B, PPP2R2A, PPP2R5D, PRKACA, PRKX, PRMT3, RAE1, RBM48, RECQL, RPN1, RPS6, RPS6KA5, SDCBP, SGK3, SHOC2, SIK2, SLC5A3, SLC6A5, SLC7A1, SOAT1, STAM, STX1A, TAF6, TGFBRAP1, THOP1, TMX3, TUBGCP3, TYR, UBQLN1, USO1, XAF1, YME1L1

Column: pntd.0004086.s006.xlsx-unpaired_females_only-Unnamed_5
Genes (122): ABCB1, ACSL5, ACTG1, ACTR2, ALDH1B1, ALDH3A2, ALDH5A1, ALDOC, ARCN1, ARF6, ARFGAP1, ARFGEF2, ARHGAP1, ARPC2, ASAH2, ATL2, ATP6V1E1, CAB39L, CACTIN, CALML5, CALR, CARS1, CD2BP2, CD81, CD9, CDC37, CDC45, CHD1L, CLCN3, CLPB, COPB1, COPB2, CSE1L, CTNNBL1, CTSD, CTTN, CUL1, DDOST, DDX47, E2F5, EIF3E, EIF4A2, ENTPD1, ERLEC1, ERO1A, ERP44, EXOC2, EXOC5, FBXL20, FBXW7, FEN1, FKBP4, GBF1, GDI1, HACD3, HDAC6, HSPA5, HSPA8, HYOU1, IDE, INPP1, KCNA1, KPNB1, LEO1, LTA4H, MORF4L1, NPLOC4, OSBPL10, P4HB, PA2G4, PACSIN1, PDIA3, PELI1, PELO, PICK1, PLAA, POLD1, POLR1C, PRKAG2, PRPF18, PRPF31, PRPF8, QTRT1, RAB11A, RALA, RBBP5, RBSN, RECQL, RPA1, RPN1, RPS6KA5, SART3, SCFD1, SEL1L, SF3A2, SF3B1, SGK3, SH3GL3, SLC11A2, SLC35A2, SLC6A5, SLC7A1, SMARCAL1, SMC3, SNAP25, SNRNP200, SNRNP70, SNX33, STAG2, STAM, STIP1, STX7, STXBP1, STXBP5, TARS1, TCEA1, TMEM62, TRAP1, TYR, UBXN1, USO1, UXS1

Column: pntd.0004086.s006.xlsx-paired_males_only-Unnamed_5
Genes (107): ACTN2, AGO2, AGO3, AIMP1, ALG5, ALKBH8, ANK1, ANPEP, ANXA7, APEX1, ATG16L1, ATP2A1, AURKA, B4GALT5, BRK1, CAPN9, CASK, CASP2, CASP7, CC2D1A, CCNB2, CD53, CD63, CDC20, CDC42BPA, CDC5L, CDK1, CDK7, CNN3, CYFIP2, DCTN5, DCTN6, DDX39B, DHFR, DLAT, DNAAF10, DPY30, DRC4, DYSF, ECPAS, EIF2B1, EIF5, EXOC1, EXOSC1, EZR, FLNA, FTMT, FXN, GRIK2, GRIN1, GSN, GTF2B, HMGB1, HSP90AA1, HSPA9, HSPH1, IDE, ITGA7, KIN, LCP1, LSM2, MED18, MLST8, MTCH2, MYH11, MYH2, MYH6, MYH7, MYL12B, NCALD, NTAQ1, OSBP, PACRG, PFDN5, PIN1, POLR2G, PPM1B, PPP1CB, PRPF6, PRPF8, PSMB2, PTS, RPA2, RPS15, RPS24, RPS29, RPS6KA5, RTN4, RTN4IP1, SMARCA2, SNRPB2, SNRPD3, SNU13, SOD1, SPTAN1, SSNA1, SUGT1, SUPT16H, TCERG1, TMBIM6, TRAPPC2, TYR, U2AF1, U2AF2, UGCG, UXT, WDR36

Column: pntd.0004086.s006.xlsx-simult_paired_males-females-Unnamed_4
Genes (5): CNN3, HPCAL1, LCP1, PCSK2, RPS6KA5
